Paper: PMC6138936 (part 2 of 3)
Gene lists read by software from the paper's tables and supplementary files (Rummagene). Names were converted to human gene symbols, whatever the organism studied; row order is not kept.

Column: 13059_2018_1512_MOESM2_ESM.xlsx-SE_H1-_TBL-Gene-symbol
Genes (529): KHK, THYN1, ALDH16A1, PPIP5K1, MFF, SYNGR2, STX2, CFAP96, PKP4, INTS12, DOCK9, FBLN1, PRRC2A, SLC38A4, SON, CARS2, LTBP4, SPG11, LMO7, ARHGEF7, KIF13A, SPEN, TLN2, DEDD2, ATP11A, KDSR, LIMCH1, PPP4R3B, ARID3B, ETV4, EZH2, ARB2A, RPUSD1, PAPOLA, KDM6A, GLI2, SUN1, MED16, SLK, OSBPL8, F3, FLVCR1, FN1, RBPMS2, SH3D19, SPECC1, SUPT6H, DNM2, PTAR1, LAS1L, GRAMD1A, KLRG2, WDR45, RNF38, COPS7A, LRRFIP1, SLC66A2, OSBPL9, KIF21A, ZNF185, VASP, CTSC, NFYA, PHF20L1, SSC4D, SYTL1, PPFIBP1, PPHLN1, SYTL2, ZNF317, PDP1, OGT, NSG1, CSNK1D, GNAS, RRBP1, TBC1D13, FHOD3, PDCD2L, PHOSPHO2-KLHL23, CTBP2, SYNE2, STAP2, SBF1, PANX2, DTX2, RALY, TJP1, MIOS, SENP5, FANCE, FLVCR2, CLOCK, NAV2, TBC1D23, GFPT2, CC2D2A, C9orf85, MFSD12, GRHPR, HSPA14, CAB39L, FLNA, TAPBP, DAZAP1, WNK1, SYNRG, GUK1, SCAMP4, SH3YL1, EML4, ARVCF, NHSL1, PCM1, GABRP, SKP2, UFSP2, APBB2, SULF1, MIS12, NONO, GAPVD1, IGSF3, RBM26, DOLPP1, REPS1, RIN3, MAP7, XAB2, RNASE4, PICALM, HYAL2, STARD10, EXOC1, CDCA7, PIKFYVE, PRR5, GRAMD2B, SULF2, EVC, SAP130, TYK2, PTPRS, SKA3, MSH2, EPN3, BOK, AURKB, OSBPL3, CLK2, HECTD1, DZIP1, COL1A1, CHMP1A, SFI1, SF3A3, SEC61A2, VLDLR, ADD3, ZCCHC10, ESPL1, ITGA6, TUFT1, ABCD4, PLOD2, ARFIP1, HERC4, ANKRD10, FRAS1, XIAP, CNOT6L, CPSF6, BAZ1A, GSTP1, KTN1, DNASE1L1, CPEB4, EIF4G2, ARHGEF10, SLC38A9, NASP, RCE1, DNMT1, ENTREP3, CSNK2A1, ECT2, MYO1B, GAB1, SRP19, SUCO, CD44, SCARB1, TBC1D2B, MIB2, PHF14, PLEKHM2, IQGAP2, CRYBG2, SEMA6A, NCK2, CDH5, RAC1, ACAA1, INSR, CARM1, ASNS, NHERF1, RAI14, DEPDC1, RHOT2, PPP1R13L, CASK, SLC7A8, SNX14, TXNL4A, ZNF385A, FIP1L1, PATZ1, CLASP1, PBX1, EFCAB14, BICRA, NOTCH1, PLEC, AKAP8L, TPM1, OSBPL6, VAV2, MAP3K4, TRPC1, MTA1, FIBCD1, ENTR1, PUM2, MAP4K4, TMEM63B, DMAC2, NUMA1, STX16, YBX3, LETMD1, PTBP1, HIBCH, GANC, NUP214, MGME1, ING4, CRACR2B, EEF2KMT, TBC1D1, APEX2, SIN3B, PTP4A3, OXR1, GALNS, MACROH2A2, SRSF3, TMTC4, PPP1CB, AKAP11, RBM39, ASXL1, EPB41L2, SMPD4, ABI1, MAGI1, RBCK1, MSI2, PHKA2, SLMAP, USP34, PRKACA, SOS1, FGFR2, OCRL, TCERG1, ADGRG6, EPB41, SETD5, THOC5, AKAP13, TNC, EPB41L3, UTY, QDPR, PROSER3, SLIT3, ARHGEF11, FAM222B, ADAM15, LARGE2, NOLC1, TASOR2, TMEM59, PPIP5K2, BPTF, EBPL, EPB41L1, PNISR, PIEZO1, DST, NDC1, TRIM36, ZMYND8, FCGRT, DNMT3B, VEZT, YAP1, ENAH, FGFR1OP2, NEK4, MARK3, PTK2, GPC2, NHLRC3, OFD1, SLCO2A1, METTL26, MFGE8, SPTAN1, INSIG1, CTNND1, PTBP2, ZFYVE9, NETO2, UBR4, ERBIN, FADS3, ALG2, RBFOX2, PRRC2B, TGFBR2, BIN1, LRR1, ACSL3, MARK2, STRN4, DOCK4, AXIN2, PCMTD1, RNH1, MED31, PIP5K1C, ARHGEF40, LTBP1, FASTKD4, SF1, ACTN1, WNK2, PPP3CB, ADD1, PHTF2, LGALS8, SNX5, EFHD2, ARHGAP17, RAB25, EIF4B, SLC4A11, SMTN, STK40, MTMR1, TIMM9, RABGAP1L, SLC5A6, CENPE, RTN4, USP8, ALG13, FANCG, CLINT1, LRIF1, TRIP12, CDC16, ACSL4, GADD45G, ZNF638, CLSTN1, CKLF, FAM131A, KPNA1, ADARB1, RPL24, ATP5F1C, PDLIM2, MLPH, FOXM1, CD47, POLDIP3, AKR1A1, RCOR3, MARK1, RBM10, TCF7, ZFAND6, TLE4, ATP6V1H, STARD4, NBN, CRYZ, CA5B, MYH14, BBC3, SNCAIP, FBRSL1, CREM, MPST, SPAG9, KSR1, KANSL1, CRACD, EMC8, AXIN1, TAF5, DDX11, KIAA1217, MGRN1, MEGF6, SORBS1, PKM, AKT1, FGFR1, PPWD1, TMEM198, GSE1, OPN3, EIF4G3, LSR, CRIM1, TSC2, ZDBF2, NECTIN3, FERMT2, STAG3, TCF12, DEF8, TTC7A, STAG2, PLXNB3, POSTN, HP1BP3, COBLL1, ATP2A1, AUTS2, MTA3, NOA1, SH2D4A, SLIT2, PDGFA, TNFRSF1B, PRDM2, UGT3A2, RFC1, PLAA, PPRC1, RC3H2, HMGCS1, FAM161A, PREPL, CALCR, EPSTI1, ZFYVE21, TCF7L2, LTBP3, SLC68A1, AZIN1, USO1, FDPS, ASXL3, MBD1, GOLGA4, RHOBTB1, TBC1D10A, DPH7, ZNF138, ANK3, TACC2, UBQLN1, UPF3A, INF2, TMEM59L, CADM1, ASB1, REPIN1, TMEM126B, VPS11, NDEL1, STK25, TUBE1, RAPGEF2, FAM219B, GLYR1, XRCC1, ASPM, SLC30A3, UGGT2, ROBO1, RHPN1, SCRIB, BCL2L12, MBNL1, KIF1B, EIF4G1, NCOR2, STIM2, FANCA, RMP64, DOT1L, PRMT2, ADCY5, DNAJC16, NDRG2, BCAR1, IRF3, PLGRKT, ZNF655, RREB1, EIF4E2, TPCN2, TMEM69, SREBF1, RIF1, HNRNPDL, RBM47, CCNYL1, LRRFIP2, TNFAIP2, NR4A1, ADGRL2

Column: 13059_2018_1512_MOESM2_ESM.xlsx-SE_H1-_MSC-Gene-symbol
Genes (858): SSX2IP, RNH1, TPD52L1, ADCY9, CD46, TESK2, HERC4, USO1, COMTD1, TOR2A, DOCK7, MED15, ARVCF, MAP3K3, ATP2A1, RAC2, THAP5, BCLAF1, DMXL1, TP53I11, ZNF664, OMA1, RECQL, TNPO1, NFIB, INTS9, SPG11, AP1B1, SERPING1, RGS14, USP8, CPEB4, PRELID2, RALY, CLASP1, LSS, SLC15A3, VPS39, ACTN1, NLGN4Y, PRDM2, IBTK, ACOT9, RCC1, TMEM161B, B3GALNT1, SF3A3, C1D, PPP6R2, TANGO2, HMGXB4, ADGRG6, NFE2L1, USP9Y, CTC1, ADGRE2, CENPE, ZC3H4, PER1, KIAA1217, TRIM35, TYK2, RILP, SREBF1, TRPC1, EIF6, SNAPC5, RNF14, PNISR, SMC5, ZNF367, GLI4, ATP6V0B, RABL2A, PLEC, FXR1, L3MBTL3, MPHOSPH9, VRK3, ADD1, CARHSP1, TRIM46, ALG13, PEX2, PCSK6, RBM26, FBLN2, PPIP5K1, TAMM41, CDCA3, PBRM1, EMC8, TMX2, LOXL3, C12orf57, ACSL4, CCND3, NSG1, SNX16, IL15, BAIAP2, PLD3, EGLN1, DENND1B, RO60, PLA2G6, DDX52, TRIP10, TSPAN4, SLC9D1, FAM222B, KCTD20, ZIK1, CARM1, HLA-B, CRAT, CYBC1, CHTF18, OSBPL8, ARFIP1, SRSF3, YBX3, PRRC2A, MYL6, VEZT, BICRA, IP6K2, ZRANB2, SLK, EP400, ACAP3, TMEM263, UBAP2, ITGB1BP1, PREPL, ACOX1, ZNF267, NAE1, PPHLN1, NVL, R3HDM1, TIMM9, ANKRD11, TMEM129, GON4L, CA5B, AP2A2, TMEM232, KTN1, MIS12, PAK4, DNASE1L1, EFCAB14, EDIL3, CASK, DNA2, BIRC6, ADAM22, FAHD2A, THEMIS2, FGFR1, WNK1, CSNK1G3, CLK1, EIF4G2, KIAA0040, MYO9A, SNCAIP, NBN, USP53, TMEM150A, CCDC28B, SEC31A, ATP5MK, TPCN2, STX2, MLPH, CLSTN1, WDR45, CCDC68, VLDLR, PLEKHA2, HDAC10, VAV2, C1orf54, STAG2, KIF1B, EPB41L1, AMPD2, ACSF3, CBY1, ATP5F1C, SF1, ERG, PITPNM2, TSSC4, USP10, ADGRL2, ISOC2, ERMARD, STRADA, NDEL1, NTM, PRKACA, BNIP1, GCAT, AKAP13, CREM, CDC42BPB, TBC1D1, COBLL1, OSBPL3, OFD1, HAUS7, BBC3, SLC29A1, ARHGEF40, PPFIBP1, TNRC18, SPP1, PTPRS, UBTF, ZSCAN12, STXBP6, CTSC, SPTAN1, SYK, ANAPC11, CERS4, GGA3, ASNS, SOS1, SLC66A2, IFT20, CD44, SPATA20, NDUFB3, NEDD1, TPM1, HMGCS1, AMD1, SGSM2, MAP3K4, USP54, POMT2, TBC1D14, NT5E, ARHGDIA, TMEM59, SEC61A2, TFDP1, APLP2, ECT2, TCEAL9, IGF2BP3, MARK2, LETMD1, PDP1, STYXL1, COL1A1, HDAC7, SMN1, AFMID, MBD1, DENND4C, RBFOX2, SMC1A, CFAP96, DTX2, SKA2, DCAF6, CCDC57, SPART, RERE, OPN3, HMGN3, HNRNPR, BIN1, DTYMK, TSC2, EPSTI1, KDM6A, DHX32, MPI, SBF2, TFAM, SYNE2, GOLGB1, ITGA6, ACIN1, MSI2, PLK3, DEDD2, MEST, ABLIM1, DGLUCY, MTCH2, AGPAT1, EPB41L2, DNMT3B, EDRF1, MYO1E, DMAC2, YIPF1, JAKMIP2, UCHL5, NOA1, CAMKK2, MFAP2, PRXL2C, NASP, FKBP5, KPNA1, FNIP1, CCSER2, BLOC1S6, NME1, COASY, SOCS4, ACACA, ENAH, CRELD1, PCED1A, SFXN5, AVL9, ZFAND6, SLC29A2, RBCK1, FMNL3, TCFL5, CTNND1, CASP8AP2, CDCA7, PRDM5, DMPK, SANBR, SMARCD1, TJP1, EFS, OCIAD1, WDR73, ARHGAP39, ATOSA, ADCY6, MACROH2A1, SEC16A, U2AF1L4, PIF1, SYNGAP1, MADD, RBM6, PBX1, GRIA4, FLVCR1, EXOC1, MTMR1, P2RX4, NMT1, EBPL, GUK1, SUSD1, ST6GALNAC4, MIA2, TMEM198, MAP3K7, ROBO1, NFYA, DMD, NF2, LYRM1, TGFBR2, RREB1, ADD3, OPA1, WDR19, CCDC90B, ARHGEF11, TRERF1, NHSL1, JARID2, RAPH1, PPP3CB, ARFIP2, SYNE1, ATP6V0A1, EEF1D, LRRFIP1, ANK2, PSMG4, LARGE1, GNG2, CLTCL1, HCFC2, EIF4E2, RNF146, NRM, COL4A6, IFFO1, PIP5K1C, ZDHHC7, ANAPC1, ANKRD13D, ZDHHC16, ABI2, INO80E, LRRFIP2, DCAF17, MFF, ASB1, ATXN7L1, RNFT1, MPST, QDPR, PAMR1, NIP7, TUBE1, SYTL2, ADGRL1, FCGRT, PLCH1, PIKFYVE, SMPD4, EIF4G3, MGRN1, BAZ2B, PALM, HAUS8, SLC19A1, FIRRM, VCL, PIGL, MORF4L2, RAC1, SFXN4, TM7SF3, LAMP1, FANCE, KRAS, GABRE, SIGIRR, MKNK1, TGIF1, MEGF8, SMARCC2, ADAM23, TUFT1, OARD1, MINK1, CLK2, NKD2, HYAL2, ZMIZ1, NAB1, ZNF143, MAP2K7, AP1G2, ZMYM2, VCAN, LDAH, GAA, U2AF1, LIAS, UNC13A, SAXO6, DEPDC5, HPS1, SREBF2, LMO7, FBXW8, SLC2A11, RHOT1, SYNRG, GAB1, DIAPH2, AKAP11, ABCB6, FBXO38, NFATC3, FBXO44, NFAT5, TPPP3, MPZL1, SLC30A6, SMG7, ASIC1, SETD5, BOLA3, ZFP62, LTAP1, NDUFV3, TXNL4A, ANKRD10, MBNL3, SFXN2, YAF2, STIM2, SPATS2L, PHKA2, CCDC112, PTK2, BAIAP2L2, SUV39H2, SLC37A3, BCAR1, FRMD4A, RBL1, APH1B, CLDN12, RAPGEF6, PI4KB, RPAIN, PSMA2, MBNL2, WASF3, CARS1, ANAPC15, AUTS2, LTBP4, TAF5, SULF1, MFSD8, NABP1, PLEKHM2, USP28, ARHGEF10, NEK1, JMJD1C, STK40, ARHGAP12, OSBPL6, NID2, MACROH2A2, TRIM65, CSNK1D, ZDBF2, TET1, RAB27A, PUM2, CIZ1, GRAMD2B, TAP2, DGUOK, CSF1, IRF3, SDR39U1, TCF12, NBPF12, FDPS, TMTC4, NR1H3, MICAL2, PARP12, IKZF4, RNF38, UTY, PCMTD1, SDK1, LDB2, EIF4G1, HNRNPAB, SLC33A2, PTBP3, ADORA1, TRIM6, TMEM63B, OSBPL9, FLNA, ZMYND8, DGKD, ENTR1, ZFAND5, NLE1, SON, METTL15, RC3H2, FBLN1, STEAP3, ODF2L, RRBP1, HMGCR, RMP64, DDR1, BID, CD47, HM13, MARK3, CAMLG, PSAT1, NEDD4L, EFEMP1, ADAM15, MAGI1, STRN3, APOM, GLMP, DLG1, ATXN1, TBC1D23, DIAPH1, ARHGEF19, ACAA1, PFKM, MTA3, NCOR2, KSR1, PHLDB2, CHMP1A, PLOD2, HCFC1R1, ZNF346, PKIG, PTPN23, PGF, HAUS4, PPP4R3B, MBNL1, LSM14B, CKLF, ATP11C, TMEM141, KIF13A, PIEZO2, ST7, MYRF, ATP6V1H, PATZ1, EPHB6, TCF4, NUP58, SRCAP, TSLIG1, NAXD, SSH2, NF1, CAD, CARD10, INPPL1, MRTFA, TM9SF1, SBF1, ANK3, CYP2S1, CREBBP, ALAS1, ENTREP3, FUBP3, STX16, GYG2, PPIP5K2, VEGFA, ST6GALNAC6, SCAF8, CASP2, EXD2, ZNF655, GOLGA4, TRIM36, USP34, STPG1, CASP8, CCDC14, SEMA3F, MAPT, CTDP1, EPB41, TRIM33, METTL26, BCL2L11, SLC25A23, MYOF, NR4A1, ARHGEF1, EML4, ARAP1, MRPL52, NUMA1, LHPP, NAPA, ZFAND3, GALE, TASOR2, SCRIB, ABI1, BRD8, NAV2, MICU3, IQGAP3, PPP4R1, FBXL4, ABLIM3, UEVLD, CRACD, MLLT10, MIB2, DTWD1, PARD3, MTSS2, RCOR3, DEPDC1, AKAP9, RAI14, ALDH1L2, IKBKE, PTP4A3, YTHDC2, MYNN, YPEL5, CREB1, DNAJC21, HSPA14, DROSHA, USPL1, RTN4, TOM1L2, SLC25A51, REXO2, BBX, ATXN2L, P4HA2, RECQL4, CCDC150, DESI2, TBC1D9B, GORASP1, SUN1, TTI2, SOCS7, MAP4, SHMT1, ANO8, LRRC23, MYO1B, RUNX1T1, SMTN, ARL16, FOXP1, SLC26A6, SECISBP2, CHKA, AKT1, KANSL1, TXNDC11, DRC4, CTTN, ZNF217, GPC2, IQCB1, PCNT, YTHDF2, PKP4, ZFYVE21, REPS1, POMT1, DNM1L, KRIT1, OXR1, AKAP10, HECTD3, NUMB, DMTF1, XIAP, FOXM1, RNASE4, PIEZO1, RTTN, APBB2, ZFYVE9, TPD52L2, EHBP1, GIT2, TCF7L2, PAM, GPRASP3, THOC5, SELENOI, CRIM1, ERBIN, B4GALNT4, ANKRD6, ING4, SLC2A8, NGLY1, GID4, TNC, G6PC3, LTBP1, PATL1, HNRNPDL, RHBDD2, ODF2, PINX1, DEF8, CLIP1, NAA16, PLPP1, POSTN, METTL22, MPDZ, FERMT2, DDX42, PAPOLA, EIF3C, ATP2C1, PLSCR3, CHID1, DENND5A, CBLB, TARS2, LIMCH1, UBR4, SLC25A29, AJUBA, PLAA, RALGPS2, AURKB, ANAPC7, SLC4A7, LRIF1, FAM161A, SPAG9, AAAS, CLCN3, PPP1CB, ACSL3, FAM53C, KLF6, UBE2V1, RWDD3, BPTF, SLC68A1, ERP29, ROBO2, CYRIB, OCRL, MMS22L, BCOR, NAPB, SSBP4, CCDC77, MX1, ABHD14A, MTA1, CC2D2A, FYRD1, SEMA4F, SVIL, UBL7, CARD8, SLC22A17, NUP62, SCARB1, FN1, SULF2, IQSEC1, MAP4K4, RAB28, ZNF211, NEURL4

Column: 13059_2018_1512_MOESM2_ESM.xlsx-SE_H1-_NPC-Gene-symbol
Genes (1197): SMC5, ING4, RNF34, RPAIN, ZNF256, TENT4A, SLC9A7, ELP2, SEMA4F, SLC15A4, CPPED1, FAM169A, NAB1, ZRANB2, ABHD3, SCAF4, TPD52L2, GUF1, SMPDL3B, UBL7, SERPING1, ZNF138, MPHOSPH9, MINPP1, MIA2, PIP5K1C, TPM1, DENND4C, METTL15, GALNS, PUM2, LRRFIP2, ARHGEF10, ZNF786, PNISR, RAD52, MAPT, RALA, CA5B, FANCI, SDAD1, ZFTA, OTX2, CHCHD4, RNF38, KIAA1217, U2AF1, ZNF519, SMU1, CCDC14, PRRC2B, PGM2, RLIM, HMCN1, ROBO2, FDPS, SLC15A3, CDC42BPB, ATOSA, IQCB1, DMTF1, GSTT1, VCAN, SLC25A29, WASHC5, CCP110, ABI1, RETREG3, GRHPR, PLCB4, CEP72, IRF3, RHPN1, FERMT2, LDAH, ARRB2, DOCK3, ZNF217, YLPM1, LRRCC1, ANK2, KMT2E, CD151, FASTKD1, ASAP1, NDRG2, CNOT2, SEZ6L2, DCAF16, WWP1, SLC7A11, UGGT2, PABPC1L, TPCN2, NSD2, AHI1, TSLIG1, PSMD4, CERS4, GATAD2A, FAM168A, YBX1, SLC2A10, SLC7A6, TEP1, CASP8AP2, MIB2, KSR1, BLTP1, EIF3C, PPHLN1, HSD11B1L, RGPD8, EML1, FUZ, CHMP1A, SMTN, SELENOI, ATP11C, NR2C1, GALK2, SLC71A2, TCTN1, FAM161A, BCL2L12, RREB1, DMAC2, SRSF10, MDC1, SLC66A3, DROSHA, CCDC18, ICMT, GON4L, HYAL2, LTA4H, TIMM8B, ITM2A, RNF175, ARAP1, SH3D19, ALKBH6, ST7L, PAQR3, CFAP91, SIRAL2, CLSTN1, FEZ2, BIRC6, ZNF438, CHKA, NBPF11, CAMSAP1, NEK1, UQCRH, EIF4B, GSDMB, NLGN3, NPM1, PRDM5, RNF121, NR4A1, PTPMT1, AKIP1, NHSL2, NTM, PRRC2A, MRPL22, EPB41, VPS16, SEC14L6, TECR, CYREN, MFF, BAG6, MICAL1, ODF2, PDS5A, MEGF6, ABI2, LEPROT, KLHDC8A, R3HDM1, LARP4, IKBIP, RBM27, MPZL1, PIF1, MBD1, ANO8, SLC38A9, AGPAT1, CEP95, DDX42, RBBP6, PDGFRB, BRSK2, DEDD2, U2SURP, ALKBH8, SCFD1, PAPOLA, QDPR, FHL2, ZNF827, ERLIN2, DIAPH1, SYNRG, PACRGL, MTF2, MTHFSD, POLB, ZNF529, CRYZ, SRP9, MBTD1, NMT2, ZNF215, ECHDC1, EPB41L3, ADGRL1, BANP, SEMA4B, AGAP1, TRMO, EAF1, VPS29, RPS24, KANSL2, MOK, ACAD10, CPAMD8, EAF2, CEMIP2, CDC16, PEX5, RTN4, ZBTB49, PACSIN2, EPN1, GOLGB1, KPNA5, PTP4A3, AP1B1, H2AZ2, DCAF8, CNMD, HLA-DMB, TBC1D31, MMS19, SSBP4, CPZ, NAXD, ANAPC10, SSH1, VAV2, SUV39H2, SPEG, EDRF1, RARS2, TMEM232, ITGA2, SLK, ERCC1, KIF13A, TRMU, TMEM161B, IKBKB, ZNF397, YBEY, CHAF1A, ARFIP1, PDE9A, GLMP, POMT2, MIOS, LRRC17, DTNA, BLOC1S6, ZNF516, GRAMD2B, MCAT, LRRC20, GDPD2, SLC9D1, SLC25A32, BAIAP2L2, COL4A6, ABCD4, MTRR, MYO5C, RILPL2, HIC2, LOXL3, ZNF83, RPGR, TMX2, GPM6B, LMBR1, MTX3, LRP12, EHMT1, POLDIP3, NKAIN4, MAP3K7, LRIG3, PLEKHA1, OXNAD1, SEMA4D, PLAU, SLC37A3, TIMM9, RTN3, TAMM41, LHPP, CEP162, PPP4R3B, MYB, CLCN3, SYCP2L, ZBTB43, GEMIN7, EVA1B, ITGA2B, NPRL3, POFUT3, KRIT1, TBC1D23, SMPDL3A, DOP1A, PELI3, CRYBG2, ZNF655, CCDC57, TMEM69, METTL8, CBY1, PBRM1, FOXM1, TTL, EOGT, SEC31A, ERI3, ATP9B, SULF1, PTPN4, GPC2, TMEM165, ATP7B, BUD13, POC1B, DNM2, SLC4A7, DDHD1, SASS6, TMEM126A, ATG4D, NTAN1, MPST, CDK5RAP1, KHK, ARHGEF12, HLA-B, HMBS, ENKD1, ATP5F1C, KDM6A, SPAG9, ADAM22, PIBF1, THOC5, PRKDC, SLC38A4, SUMF2, SLC36A4, EBPL, BAZ1A, CHTF8, ATP6V1H, USO1, THEMIS2, GLT8D1, CAPN7, NRCAM, QTRT2, MYO9A, SOCS4, FAM135A, TFCP2, PLAA, USP10, PRORP, CDCA7, BIN1, SH2D4A, FHOD3, PARP8, SLC66A2, IST1, BCLAF1, RANBP17, METTL23, FBXL4, STX2, PML, CREB1, CHEK2, SCML2, CARD8, ZNF189, NAPB, HM13, ZFX, CHD1L, MYO18A, LTBP4, ADCY5, SNAPIN, RRBP1, GRHL1, SCML1, OBSL1, TPPP3, ATP6V0A2, JKAMP, NUMA1, PRKCQ, RAB5IF, CRAMP1, ZCCHC10, COX5A, FAM193B, RPAP3, XIAP, BCL2L13, HMGCL, DESI1, SEC24B, EXOC1, FGGY, XRCC1, SMARCC2, EML4, ENTR1, ZDHHC13, ADAMTS16, HMGN3, PHF20L1, SMG7, UBTF, USP8, MYO1B, ATP2C1, AXL, ZNF772, CLOCK, SLC29A2, ACSL4, ADAM15, RFFL, OTUD3, USP15, PDPR, ZBTB21, DLG3, GKAP1, PUS7, DOLPP1, CCDC136, NAGK, NSUN6, AKAP10, CLASP1, ANO5, RIGI, ADAMTS9, CACNA1A, POLA1, KIF1A, RC3H1, FRAS1, ZNF326, TEAD4, NOL8, ARHGEF7, CIAO2A, FLNC, REPIN1, NF2, UBP1, RAD1, NMT1, YTHDF2, ALG11, ASB1, PCBP4, ODF2L, FAM114A2, ARHGEF40, SLMAP, NCAPG2, PLA2G7, LCORL, MLLT1, PAMR1, LY75-CD302, ENTREP3, SLC12A4, CC2D1A, BMPR1A, SGK3, RALGPS2, PIKFYVE, EIF4G1, LCMT1, BOLA3, CADM2, STIM2, PHF14, AJUBA, RNASE4, OSBPL5, HNRNPD, DTWD1, ITGA7, TBL1X, MTMR14, HPS1, TCF7L2, ACTR3B, OXR1, CD40, CMC2, MYBL1, MEIS3, RBFOX2, OGG1, MAD2L1, C3orf18, N4BP2, SOS1, COA8, EMSY, SYTL2, PIGB, PIGF, RPP14, COQ4, NEXN, ADCY6, BCAS2, DNM1, ENOSF1, TTBK2, PLA2G12A, KHDRBS1, ZNF678, TMEM218, PPM1K, SLC50A1, FIP1L1, C5orf34, TOGARAM1, IGSF9, LARP1B, HIBCH, MICA, CMTM7, RALGAPA2, RAB9A, BAX, ADGRA3, TRIP11, ZMYND8, DNASE1, MYLK, OCIAD2, EXOSC3, TKFC, ITGB1BP1, LRRC42, BCHE, PROSER3, ADD1, PROM1, NOL9, LTBP3, FZD3, FLVCR1, SKA2, SLC27A1, DCAF1, CARM1, MIS12, TRPC4, THYN1, CTNS, CHTF18, TENM3, TMEM134, UXS1, AKT1, NASP, LPIN2, KTN1, METTL5, DBF4B, BCL2L11, ITGB4, UCHL5, FKBP5, MRS2, CLIP1, MICALL2, CC2D2A, PAK1, MFGE8, LRRFIP1, HIF3A, STAG2, ZNF227, CRYBG3, ERMP1, TBC1D7, CYBC1, PGAM5, RAB25, ADNP, RBM38, LSM14A, ZNF800, IP6K2, FOXRED2, SMYD5, TRMT2B, ELF2, DNM1L, PTPRS, NHLRC3, DNAAF4, WIPI1, ST6GALNAC6, ZCCHC8, SIK3, NUMB, SYVN1, GTF2H1, C12orf57, GIT2, MEGF8, CYRIB, RBCK1, NNAT, FGFR1OP2, ACTN1, GPHRB, KRAS, TET1, BLM, PMM2, DEPDC1, PRELID2, ARV1, ANO6, ZNF140, ZNF638, KDM4C, NMRK2, ZNF275, ADHFE1, LTBP1, KCTD17, JMJD1C, NBEAL2, MCTP1, ZSCAN32, DGUOK, HDAC11, GGCT, TMEM63A, ZFP62, MARK2, EPHA2, RGS14, PTAR1, ZNF202, ACLY, PRPSAP2, WAC, DGKD, RFT1, MCRIP2, RELA, VPS26C, PHACTR2, RAP1GDS1, ZNF814, POLR3H, ORAI2, DPY19L4, MYO19, YAP1, DNAAF9, PGAP2, ACADSB, RFX3, HMGXB4, DTYMK, OSBPL3, PRKAA1, ORC5, OLA1, PHF21A, PTPN13, MACROH2A2, CIZ1, LAS1L, DSE, OS9, RHOT1, CASP6, EVI5L, GCC2, CHD3, TCERG1, GATD3, PLAG1, BTBD10, WDR44, TMEM178A, ECT2, COX15, DAB1, NOP16, PRR3, NCOA1, TMUB2, PRODH, ABHD12, MTNAP1, SCMH1, CCDC88A, ZFYVE21, CADM3, RICTOR, DPYSL4, USF2, CAMSAP3, MAVS, PLA2G3, RPTOR, ZNF644, GABBR1, PPP2R1B, INTS9, ABLIM1, ZDHHC19, POU2F1, ABHD14A, ITGAV, TRPM3, NSDHL, SMIM7, CEP57, ZGRF1, GANAB, PCLAF, TRIM59, TFDP1, TYK2, CCDC169, RCC1, DNAJC10, RBM6, EIF4G3, MTG1, RAB28, AASS, TIMMDC1, FAM111A, TIMM23, TNC, WDR35, PCSK5, ZFYVE16, UTY, CCDC90B, ADGRB2, NSMF, FIRRM, BORCS8, TLN1, TNRC6C, BAZ2B, CRTC1, SEMA3F, PHOSPHO2-KLHL23, PPOX, FOXP1, STX3, POLE2, IMMP1L, ERBB2, HDAC7, ARAP3, TXNDC11, BCL7B, CDC27, YWHAE, PRMT7, CCDC150, CENPK, INO80C, PLSCR3, PKD2, PROSER1, CCDC112, PTPRD, BBC3, TSC2, NREP, PPIL3, DCAF6, MCCC2, THBS4, DENND1B, ORMDL1, CENPE, SCARB1, ARHGEF11, PTGR2, NVL, MSH2, NQO2, PTPRZ1, ZIK1, STRN3, AKAP8L, BRCA1, FAM13A, CDK10, VKORC1, BCOR, ZSCAN29, HAUS1, ERCC8, WNK2, FOXN3, POLR3F, CALD1, CCSER2, NCK2, TMEM9B, CTTN, RNH1, SAP130, RALY, SLC35E2B, FANCM, NCOR2, FAM221A, ERBIN, LMO3, YTHDC2, RBM39, HNRNPA2B1, RNF146, PARPBP, CLDND1, PUS1, VPS39, APBB2, PPP6R2, VWDE, PRKACA, MDM4, NCOA5, NONO, TMEM260, SULF2, GINS1, L3MBTL3, NFATC3, REXO2, B9D1, UBE2J2, KIF13B, ASIC1, CARS2, RBM23, SORBS1, MAP4K4, ATP13A3, CAMLG, RIPK2, DLG1, PLD3, GGA3, SCLY, CLYBL, PALM, RRN3, FAM13B, BBX, TRIM68, SNCAIP, TRIM36, MAGI1, CASTOR1, SEMA6A, MAPRE3, ZDBF2, RPL17, SENP5, RALGPS1, HEATR3, METTL26, KLHL8, TNIK, ZMYM5, YAF2, PPIP5K1, DENND6B, SPECC1, KIF21A, CSNK1G3, ADPGK, MAP3K4, TASOR2, ZKSCAN7, PTBP1, OGFOD2, SLC46A1, AFMID, ZNF43, BCAR1, ZNF507, PHYKPL, ILK, RNF170, EGLN1, DDR1, RLIG1, KPNA1, KLHDC10, TEX30, CHID1, LRIF1, CCND3, FAHD2A, UPF3B, MYNN, EIF3E, DNAAF2, CKLF-CMTM1, ZNF415, FAM227A, BID, SYT7, MBNL1, GYG2, CREM, ZFAND5, FRS2, RPLP0, VEGFA, MKNK1, AKAP9, CYP20A1, RNF144A, NFYA, MTMR12, ACIN1, ZIM2, ZNHIT3, EDA2R, PATL1, CD320, AMMECR1L, TTLL7, SZRD1, BORA, TRIM33, MAN2C1, SLC37A4, MFAP2, DNAAF11, DMKN, NOC4L, CHD6, ZNF875, ARMCX2, CTNND1, TTC7A, RMP64, SHANK3, ERC1, SLC38A5, ANKS6, HNRNPDL, CD200, SANBR, COPS7A, MAST1, ATP5MK, HSDL1, XPNPEP1, RHBDD3, ZNF239, KANSL1, YIPF1, ZDHHC3, TBC1D1, ARHGEF1, TRAK2, TNFRSF25, IMPA2, ARHGAP12, ANKRD10, MAEA, MRPL55, PICALM, DGLUCY, MGME1, SREBF1, CSNK1D, CDK5RAP2, UBE2V1, SAMD4B, PI4KB, SLC35H1, FAM222B, ASAP2, FUBP1, CHST11, KIF1B, BAIAP2, ORC4, CEP295, FLNB, GNG2, XAB2, TMEM68, MORF4L2, SBF1, EXO1, OSCP1, TRIM14, QRICH1, ERP29, CTDSPL, EPB41L1, ZC3H14, MRPL2, PPP4R1, HMGCS1, ZNF618, NUP62, CARD19, GTSE1, ZNF394, PLOD2, CNTRL, MCUR1, ZNF211, C1orf52, PPP2R3C, FIBP, HCFC1R1, PPA2, NUB1, TARS2, ZNF253, TRIP4, TACC2, DMWD, USP34, C1orf50, FLAD1, RC3H2, FAHD2B, MAP3K8, RB1CC1, PRDM2, GSE1, INSR, SRSF6, RTRAF, CACNA2D1, CKLF, COASY, PER3, MECP2, SVIL, CCDC138, SLC38A2, SPG11, LETMD1, SKA3, SLC38A10, LMO7, HSD17B14, ZFAND6, TRA2A, EMC10, SPOP, HMMR, STX16, ALPK3, WDR27, AK6, ASAH2B, APP, DTX1, KIAA0753, TEX261, CASK, BPTF, DNMT3A, MAP7, NCAM1, RCBTB1, DYRK1B, SEC14L1, PDCD4, ENPP5, SECISBP2L, TMPO, LRSAM1, TEAD2, RAPGEF6, AGPAT5, CUX1, AGTPBP1, BECN1, SMYD3, ACADM, RAI14, SMN1, PCM1, VEZT, CHRAC1, RPS3A, OSBPL6, ROGDI, PAM, DNMT3B, NRDE2, NPAS1, ZC3H18, SCN5A, PCGF2, MTA1, TRIM26, LRRC27, DENND5A, MMAB, NUBP2, AP1G2, GIPC1, NEDD4L, FAM184A, PPRC1, CPT1C, LIMCH1, SUGP1, ZNF207, TMEM53, FYRD1, FAM171A1, GOLGA4, PREPL, ANKRD12, CLTCL1, USP28, USP53, KNOP1, ZFAND1, WDR41, KIF23, TRIM35, DLG4, POMT1, HERC4, DSN1, IVD, FBXW9, MYEF2, ENAH, FAM3A, SHOC2, SMG9, IFT122, DYDC2, WARS1, MKI67, SGO1

Column: 13059_2018_1512_MOESM2_ESM.xlsx-SE_H1-_IMR90-Gene-symbol
Genes (1237): HMMR, RABL2B, ATP13A3, RWDD1, INO80C, TUSC3, SLC25A29, CDK10, ASXL1, CAMLG, BECN1, RAB27A, SAMD4A, MRPL47, CLK4, CTHRC1, USO1, CRAT, CD46, RPAP3, GPCPD1, LARP1B, RNF34, PPP1R18, HSPG2, TANGO2, TFDP2, OGFOD2, VARS2, PLXND1, DNM1L, CALD1, TAMM41, SAT1, CC2D2A, RABEP1, CPLANE2, H2AZ2, NSUN5, SDK1, POLB, COQ9, PIP5K1C, SPAG9, ARFIP1, PCNP, DROSHA, ADD3, RAD51D, CHKA, ENAH, GUF1, EEF2KMT, ZNF415, ARFIP2, PLD3, NLE1, DDR1, GBF1, PRDM5, CCDC122, TBC1D1, NASP, TRPT1, PRMT2, STK33, MGRN1, MGA, EEF1D, SSBP4, DENND5A, CLK2, KHDRBS1, FCGRT, C1orf54, C1orf50, SLC2A6, DEF8, PPP4R1, DPY19L4, YME1L1, PSMA2, ZKSCAN7, CEP44, MINK1, CSNK1D, SRSF10, SFSWAP, SNCAIP, STAG3, TXNRD1, LTAP1, STX2, ZFAND6, APLP2, PCGF2, NIP7, ZSWIM9, PPIA, ARB2A, FUBP3, FER, COL6A3, TMEM254, LSS, NDUFV3, NME7, ZDHHC3, SPATA7, MBNL2, DTX2, CDC42SE1, RAI14, NOTCH3, TIMM8B, SNX14, EPB41L3, ZMYM1, VRK3, SLC30A6, MLEC, SSX2IP, ASPH, CCDC90B, CADM1, ARHGEF10, NEDD1, CCP110, ATXN1, DHX33, ST6GALNAC6, HNRNPDL, NCAPG2, DAXX, STX16, SON, ZSCAN20, UBXN11, PLAG1, NPM1, NPRL3, FMR1, GUCD1, AIG1, TP53I3, TBCK, EPB41, NSUN3, XRCC1, PLEKHM2, NIPA2, CSF1, WDR89, KIF1B, TDG, NSG1, MTA1, CARF, MAP3K7, NT5E, RCOR2, HAUS4, LYRM1, UBA3, PPP3CB, ERP29, FKBP7, TTC27, BCAR1, DCAF10, EIF4G1, GEMIN7, HARS2, LRP8, KPNA1, CLTCL1, ZNF605, CD44, STEAP3, NLK, CREB3L2, ZNF239, LDAF1, THEMIS2, POU6F1, SH3YL1, ADD1, REPS1, PDLIM2, NDE1, DCXR, PTK2, N4BP2L2, RHOU, CROCC, DENND4B, ZMYND11, EEFSEC, SLC66A1, PHF14, ZNF655, IDI1, DMWD, DNASE1, ARNT, GAA, PTPRM, METTL26, RPS18, RNF14, ZNF75A, RBM39, GUSB, TJP1, TSLIG1, AP2A2, RBM5, SEMA4F, SIN3B, ERI3, MKNK1, UBL7, AASDH, TPD52L2, RHBDD2, ATAD3B, ZNF143, MRPL33, SCARF2, PRELID3A, RMP64, ALG13, ZNF3, NEK3, CIRBP, RACK1, VAV2, TAP2, WASF3, SF1, DNASE2, CEP131, EIF4E2, AKAP13, GSTO2, SPATS2L, SYNE1, NEDD4L, MEGF6, PARL, SMC5, TTC13, DMPK, DCAF6, NCOA4, GUK1, HERC4, WNK1, ANAPC16, TEAD1, CLCN3, PABPC4, TNIK, SMN1, CAPN7, GANAB, HPS1, SLC25A19, C12orf57, ARVCF, RNH1, USP33, MARK2, DIAPH1, TMEM11, COPZ1, TONSL, EBPL, LRRFIP1, ACAA1, TMEM25, HRAS, NPLOC4, ARID1B, NEXN, TBC1D15, NR4A1, RRBP1, EML4, YTHDF2, SYNE2, TBL1X, METTL22, LDB2, RPP14, DUS1L, POU2F1, FHOD1, NID2, COA8, NOMO2, PAM, PCMTD1, EZH2, ANO1, HIGD1A, FRMD4A, GFPT2, UBE2V1, ATG9A, SUN1, BOK, REX1BD, CKAP2L, ATG16L1, ABI1, RTN4, RERE, ZNF410, OGFOD3, ACOX1, RBL1, BICRA, CAPRIN2, RC3H2, CAD, LTBP3, OPN3, RBPJ, PDPR, SLC38A4, CYP20A1, SAXO6, NDUFB3, RHNO1, DNAAF9, RECQL, RPS24, CBLB, ZBTB2, IRF3, SPART, ZFAND1, PI4KA, TMEM63B, DEPDC1, ANKRD12, CCND3, PXMP2, RNF146, ATXN2L, ARHGEF7, NCK2, MRRF, CASTOR1, PGAM5, CARM1, CASK, LSM2, ZFAND3, PLPP1, ALDH1L2, MCAM, NEK1, HLA-B, EFEMP1, SLMAP, BRWD3, MTMR1, PALM2AKAP2, ADAM23, FBXO38, GLG1, EIF3C, DMAC2, PKP4, GNG2, NR2C1, TMEM200A, ALKBH2, CACNA1H, NAXD, ENTR1, XIAP, IL4R, ELMO2, BNC2, BANF1, AKT1, FAM228B, RCOR3, LRRC28, SPTAN1, SRRM1, CSNK1A1, SEC61A2, IFT122, SGSM2, SYNJ2BP, MPST, CRELD1, VPS39, PPP2R3C, AP1G2, MFGE8, VLDLR, LSM14B, TASOR2, KRAS, ACSL3, OFD1, F3, TUFT1, KIAA0232, RTN3, RSU1, MCAT, SRCAP, THYN1, TARS2, RPL17, GAS2L3, ZNF385A, DMD, GTF3C2, PRRC2B, RBM26, ABHD11, MIS12, RPAIN, RBIS, GIN1, BBIP1, TLE4, MATR3, TMTC1, PRR5, KCTD20, BPTF, EPSTI1, STRADA, PITPNM2, MEGF8, DECR1, NREP, BAZ2B, MORF4L2, NBPF11, CTTN, PLA2G6, PBX2, HAUS7, GAB1, FAM204A, ALKBH6, PRKAB2, NFE2L1, PIEZO1, CCDC77, FXR1, USP53, SLC12A9, HMGXB4, BIN1, TRPC1, CRIM1, INF2, FOXM1, RWDD3, CRBN, ADAM15, CDCA3, GTPBP8, NAE1, PHYHD1, XPNPEP3, FUZ, LCMT1, LPP, MYH10, PPIP5K2, ECT2, XPO6, PHOSPHO2-KLHL23, CREBBP, OPA1, RBCK1, CD47, CLSTN1, PLEKHA1, MAP4, PARPBP, TRAPPC2, ARMCX2, ADGRG6, NUMA1, FAAP20, PTP4A2, TMEM59, ZNF283, BRD8, TBC1D10A, FBXO44, PPP6R2, LDLRAD3, EXTL2, EMC8, ACSF3, MRPL22, SYNCRIP, ADCY6, UBTF, ZNF267, GSTP1, RAP1GDS1, TXNL4A, LRRFIP2, YY1AP1, TNFRSF10D, EPB41L2, MACROH2A2, FUOM, PTPN23, ARHGEF12, SUPT20H, ZCCHC17, ZNF346, CARHSP1, POMT2, VRK2, LRRC23, CEMIP, LAMA5, KSR1, DCAF17, FOXP1, TGDS, TSC2, PHKB, ZNF618, LRP11, TTL, RESF1, SLC35B3, YPEL5, TMEM14B, IQCB1, CARS1, CREM, BTRC, MAGI1, NAB1, CAMKK2, TNRC6A, ANXA2, HNRNPH1, ZMYND8, LUZP1, TAB3, HERPUD2, NF2, KIAA1217, MDM4, PAPOLA, MFF, DNAJC21, RAB11FIP3, NCOR2, YBX3, SUGCT, BBX, NHSL1, SIRAL2, ANKRD17, AKT2, ACTN1, ASIC1, RO60, CHID1, LIMCH1, ARAP1, CCDC125, CTNND1, FAM222B, RPE, SEC13, NLGN2, ADARB1, EXOC5, YIPF1, RABL2A, GRTP1, C2CD5, SLC25A23, CCM2, SMPDL3A, PIEZO2, GSTT2, ATP6V0B, ZC3H4, WIPI2, ANAPC10, HACL1, PRRC2A, ANAPC7, TMEM161A, EPB41L1, GLI4, CDCA7, TRIM65, RAC2, EHMT1, CAMSAP1, THAP6, DEDD2, CNOT6L, GOLM2, TRIM36, FGFR1OP2, AKAP10, GMIP, TMEM39B, TSSC4, SLC16A5, CCDC112, MGST1, ZNG1A, PSAT1, ADGRL2, RILP, EGLN1, PPFIBP1, DUS2, CLASP1, ANAPC1, NTPCR, ZDHHC17, ACOT9, PDP1, THOC5, ZNF334, BICC1, SKA3, CDC7, CDCA7L, DCBLD1, HPF1, RPS9, MYO9A, SCRIB, MYOF, SENP6, NBDY, SMTN, STAM, IFT22, FBLN2, TOM1L1, SPAST, SEC16A, PICALM, TUG1, ZNHIT3, NUDT1, LCOR, TYK2, XRCC3, MRPL52, RAD54L, TRIM26, ECI2, HCFC1R1, FAM53B, PCBP4, SRRM2, TMTC4, RB1CC1, CRTC1, SMARCC2, NME1-NME2, ACTG2, UFSP2, MYO1B, PHKA2, GRAMD2B, PPP1CB, SLC45A1, PLEKHA2, SYNRG, GLT8D2, AP3M1, DZIP1, RBMS2, PCCA, VPS13B, PHLDB2, PRR11, PDE9A, LDAH, TRMU, FEZ2, CRYZ, MUTYH, ROBO1, NRM, BLTP1, GPC2, FAM149A, NFAT5, IGF2BP2, ANO6, ACAD11, CTSC, PBX1, RPS6KC1, ATXN7L1, DOCK7, TTLL7, UEVLD, SMIM7, FMNL3, WRNIP1, PATZ1, NID1, TRMO, HYAL2, ZNF638, AMPD2, DNASE1L1, SDHA, ISCU, TCEAL8, TTPAL, FDPS, RFX2, LTBP1, SMPD4, SLC4A7, SBF2, GOPC, EIF6, GPHRB, HM13, PI4KB, WDR73, GLMP, SNAPC5, ANKRD13A, CAMTA1, NFASC, ERBIN, TMX2, SLC71A1, KLHDC4, GIGYF2, CAST, RAPGEF1, C9orf85, SBF1, IFI27L1, ENTREP3, LRRC27, SYTL2, ZBTB25, CLK3, ADGRL3, OBSL1, MTERF4, POMT1, OSBPL8, RNF24, PPP6R3, SZRD1, MBD1, CTDNEP1, SECISBP2, TEAD2, NME1, ZFX, RCC1, PEA15, ARHGEF11, OGT, ZC3H11A, BANP, SMCHD1, PALM, SNX7, CCAR1, OSBPL6, SRSF6, HNRNPK, GTF2I, TRERF1, CPXM1, SMARCD1, CYRIB, NETO2, PTGIS, EMSY, NFYA, C19orf12, ZNF195, ARL6, NUMB, TRIM33, FNIP1, RHOT1, CYBC1, STAG2, AURKB, NUP62, NFATC3, ABCC5, SHF, CACNA1A, KNOP1, WDR45, DGUOK, TYSND1, CASP8, PGS1, FLNA, ITGB3BP, ADGRA3, ACSL4, ITGB1BP1, CD59, PTEN, CBY1, MOB4, TBC1D9B, SMAP1, HMGCR, KIF13A, STARD4, ZFYVE9, ANAPC11, TPST2, DUSP18, UQCRH, PLOD2, HNRNPA2B1, XPA, MAP4K4, SOS1, SCAP, TRIM41, MTHFD2, NAPRT, USP13, NSMF, PAQR5, FAM13B, LTBP4, SLC37A4, AAAS, AKAP9, DAB1, COASY, EXO1, PUM2, PRPSAP2, FBH1, ARHGEF19, RBM23, MAP7D1, ERMP1, RPS28, MACROH2A1, RASSF7, APEH, EML1, CCDC18, DLG1, SULF1, SEC31A, ITGA6, NONO, ABCD3, PBRM1, DAG1, TERF1, TFDP1, SENP5, RWDD2B, SINHCAF, DIAPH2, DPH3, VPS54, WBP1, SLC22A17, EEF1AKMT2, MMS19, ALG11, TNC, ARPP19, ABHD17A, ZDHHC7, EIF2S2, TNRC18, CCDC150, FKTN, SKA2, CFAP119, RMND5B, INSR, NBN, BCAT1, PUF60, TOR1AIP2, NSUN6, AP3M2, SMU1, PRDX5, WIPI1, PTPRS, CRAMP1, ARHGAP12, EHBP1, FAM86B2, TM9SF1, SLC9D1, TBC1D25, CDC14B, APEX2, ASCC2, PSEN2, ZBTB38, PROSER3, SANBR, MLLT10, AXL, FYRD1, PARP12, NTM, PPHLN1, PAMR1, EXD2, SAMD4B, SLC2A8, RDX, WDR1, SLC66A2, TBC1D5, PIGN, RNF38, ABCG1, AHI1, TXNDC11, CCSER2, CHFR, OARD1, MICU3, RBFOX2, GEMIN8, CSNK1G3, DGKD, AXIN1, ILF3, DDX11, MT1X, MFSD8, ZNF451, ATF2, TPM4, MTSS2, LOXL3, CIZ1, MARK3, PLEKHA6, STXBP4, TOR2A, MLPH, ABCA3, MTNAP1, APC, SSH2, PTPRN, MAVS, STIM2, USPL1, PFDN1, TMEM69, UBE2L3, VEZT, SDR39U1, CSNK2A1, EPS15L1, ITPK1, DDX42, PIN4, SCAMP3, RAPGEF2, LMO7, ABLIM1, TCTN3, BBC3, ADPGK, TARS3, GSN, PPP2R2D, IP6K2, KANSL1, DENND1B, GALE, MADD, BLOC1S6, RHBDD1, EFS, TMEM126B, KIF23, RFWD3, OLA1, OSBPL3, PLGRKT, EMILIN1, SMG7, USP21, COL1A1, ATP6V1H, CHTF8, AKAP11, CIAPIN1, CDC42BPB, COL13A1, GOLGA8B, TRA2A, SMUG1, TCTN1, RAPH1, ATPSCKMT, PUM1, WDR19, FERMT2, PLAA, RBAK, MYL6, AXIN2, ERCC1, TNK2, FASTKD3, ABCD4, DHX32, RALY, ZNF202, PFDN5, KIZ, ABHD16A, TCOF1, ARHGEF40, RIN3, NRP1, GORASP1, FAM161A, P4HA2, SCARB1, NDEL1, PLEC, PIP5K1A, GIT2, SETD5, OXR1, SUV39H2, SLC9A5, ODF2, ADNP, CPNE1, SCN5A, UFD1, GYG1, EP400, DNAJC19, ZDHHC16, SGSM3, EGFL7, ABI2, ATOSA, MYNN, MANBAL, BCAT2, SLC7A8, SS18L1, IL6ST, TRIP10, ZNF706, TBL1Y, IQSEC1, FOXN2, PSMD13, ATP5MK, EIF3M, APBB2, ORC2, TBC1D23, SVIL, CEBPZOS, BROX, GPRASP3, SOCS7, ANKZF1, STRN3, RCBTB1, AGAP1, USP8, METTL15, FBXL4, MBNL1, SNRPG, PSMA6, DET1, SMYD3, DLST, TTF1, MPZL1, ZNF507, TCF12, U2AF1, UBR2, G6PC3, DENND3, NABP1, TEX264, VEGFA, TEDC2, TRAPPC12, U2AF1L4, STK25, GAPVD1, CREB1, FGFR1, DNM2, HIBCH, FN1, EFCAB14, ZCCHC10, ATP11C, MTCH2, INO80E, GOLGB1, SEZ6L2, DESI2, RASA4, NAP1L1, HECTD1, PARD3, DOT1L, TM2D3, RNASE4, UBP1, RGS12, COX7A2, KCTD17, USP34, HSD17B10, RALGPS2, PHPT1, HNRNPR, RECQL4, NFS1, TRPA1, LETMD1, GOLGA4, JMJD1C, NAV2, GK5, MIOS, SLK, PRPF40B, ODF2L, CHCHD7, CKLF, PAXX, PREPL, POSTN, PHB1, MON2, FIP1L1, NSUN4, YTHDC2, ZNF146, MIB2, KYAT3, NUP42, GTF2H2C, ASL, MPI, ATP5F1C, SLC50A1, MEST, TRIM46, CLDN12, PTBP1, PCED1A, DTYMK, PEX19, PFKM, MAP3K4, USP28, TNFRSF1A, TGIF1, INTS9, HDAC7, CLIP2, RREB1, ABCB6, PLK3, RNF121, PER1, NVL, MAP2K7, EXOSC3, WASHC5, TADA2A, R3HDM1, TRAPPC6A, RPLP0, ST7, STMP1, USP10, REPIN1, ASS1, FBLN1, DNMT3B, AKR1A1, MPHOSPH9, SLC68A1, UBOX5, RHOC, BCS1L, PHACTR2, CDC42BPA, IMMP1L, SLIT2, EXOC1, CACHD1, ZFYVE21
